Paper: PMC2694670
Source: Rummagene, which extracts columns of genes from supplementary tables. Genes are given as human symbols even where the study used another organism, and not in the table's order.

Column: v1.xml-Table_5-Unnamed_0
Genes (18): ACE CALHM1 CST3 ESR1 GAB2 GAPDH IDE LRP6 MTHFR NCSTN PLAU PRNP PSEN1 SORL1 TF TFAM TNF UBQLN1
